Paper: PMC9833847
Source: Rummagene, which extracts columns of genes from supplementary tables. Genes are given as human symbols even where the study used another organism, and not in the table's order.

Column: v1.xml-TABLE_5_3-Gene
Genes (11): TREX1, ABCC9, ZCCHC14, PCSK9, JAZF1, TSPAN8, APOE, PRB1, LGR5, KCNJ11, ZFHX3
